Paper: PMC11091654
Source: Rummagene, which extracts columns of genes from supplementary tables. Genes are given as human symbols even where the study used another organism, and not in the table's order.

Column: cbm-39-cbm230216.nxml-Table_2-Symbol
Genes (8): POU4F1, PCDH9, PRIMA1, NTNG1, KCNQ5, ISL1, GPM6A, SH3GL3
